Source: Rummagene, which extracts columns of genes from supplementary tables. Genes are given as human symbols even where the study used another organism, and not in the table's order.

Genes (23): PPFIA2, KMT2B, PACRG, STAB2, CCNB1, TRMT10A, TET2, RSAD2, ATRNL1, NLRP13, CFAP68, MYO7A, SIRT1, NINL, NOBOX, TMPRSS2, HS6ST3, OR5B17, SCG2, PACSIN2, KIRREL3, LY75, PPM1D
Column: v1.xml-Table_1-Gene

Paper: PMC5505172
